Paper: PMC4409734
Gene lists read by software from the paper's tables and supplementary files (Rummagene). Names were converted to human gene symbols, whatever the organism studied; row order is not kept.

Column: 12864_2015_1500_MOESM9_ESM.xlsx-Genes-Gene
Genes (403): A4GNT ABCC2 ABHD17B ACER2 ADGRG3 ADGRG5 AGL AHDC1 AK3 AKIRIN2 ALDH1A1 ALPK2 ANKRD2 ANKRD6 ANXA1 APBA1 ARAP2 ARID1A ARL10 ARMC8 ATP5IF1 AUNIP AVPI1 B4GALT7 BACH2 BCAT1 BLOC1S2 BNC2 BOD1 BRD10 BTRC C8A C8B CACYBP CASP8AP2 CATSPER4 CCBE1 CCDC171 CD164L2 CD274 CD52 CDC14A CDC37L1 CDH20 CDHR2 CEMIP2 CEP120 CEP162 CEP70 CEP85 CER1 CGA CHRM2 CHUK CLDN18 CLGN CLIC4 CLTB CNGB1 CNKSR1 CNNM1 CNR1 CNR2 CNTLN COL11A1 COMMD10 COX15 CPEB4 CPLX4 CPN1 CRTAC1 CRYBG2 CSNK1G3 CSNK2A2 CUTC CWF19L1 CYB5R4 DAB1 DBN1 DBR1 DBT DDX41 DENND4C DHDDS DNAI7 DNAJC8 DNMBP DOK3 DPCD DPH5 DRC7 DTHD1 DZIP1L E2F2 EIF4E1B ELF2 ELMOD2 ELOA ENTPD7 ERMP1 ESYT3 ETFRF1 EXOSC1 EXTL1 EXTL2 EYA3 F12 FAF2 FAIM FAM110D FAM114A1 FAM193B FAM76A FBXW4 FGFR4 FGR FOXL2 FRAT1 FRAT2 FREM1 FRRS1 FTMT FUCA1 FYB2 GABRR1 GABRR2 GALE GDA GJA10 GLIS3 GMEB1 GOLGA7B GOT1 GPATCH3 GPN2 GPR3 GPR88 GPRIN1 GRHL3 GRK6 GRP HIF1AN HIGD2A HK3 HMGCL HOGA1 HPS1 HTR1E IFI6 IFNLR1 IL15 IL20RB IL22RA1 INPP4B INSL6 IRAG2 JAK2 KATNB1 KAZALD1 KCNV2 KIFC3 KLB KLF3 KLF9 KLHL5 KRAS LBX1 LCOR LDLRAP1 LIAS LMAN1 LMAN2 LMNTD1 LOX LOXL4 LRRC39 LYPLA2 LYRM2 LZTS2 MACO1 MALT1 MAMDC2 MAML3 MAN1C1 MAP3K6 MAP3K7 MARVELD1 MC4R MDN1 MED18 MGARP MGST2 MLANA MMP15 MMS19 MORN4 MRAP2 MRAS MRPL43 MRPS14 MSL2 MTFR1L MXD3 MYOM3 N4BP3 NAA15 NCK1 NCMAP NDUFB8 NDUFC1 NEDD4L NFIB NHP2 NIPAL3 NKX2-3 NLGN1 NME9 NOAZFP NOP16 NR0B2 NSD1 NSG2 NUDC NWD2 OLFM3 ORC3 PAFAH2 PALMD PAQR7 PAX2 PCCB PCDH7 PDCD1LG2 PDIK1L PDLIM7 PDZD7 PFDN4 PFN3 PGAM1 PGCKA1 PGM2 PHACTR4 PI4K2A PIGN PIGV PIK3AP1 PIK3CB PKD2L1 PLPP6 PM20D2 PNRC1 PNRC2 POLL PPIC PPP1R8 PPP2R3A PRDM6 PRELID1 PRR7 PSIP1 PTAFR PTAR1 PTPRK PUM3 PYROXD2 R3HCC1L RAB24 RAB33B RAB42 RARS2 RAX RCAN3 RCC1 RCL1 RELCH RELL1 RFC1 RFX3 RGS14 RIC1 RIPPLY2 RMND5B RNF44 RNGTT RNPC3 RPA2 RPL11 RPL9 RPS6 RPS6KA1 RRAGD RRP12 RSRP1 RTCA RUNX3 S1PR1 SASS6 SCD SCOC SEC11C SEC16B SEC31B SELENON SEMA4G SEMA6A SESN2 SETD7 SFN SFRP5 SFXN3 SH3BGRL3 SLC1A1 SLC24A2 SLC25A28 SLC30A2 SLC30A7 SLC34A1 SLC35A1 SLC35A3 SLC35G2 SLC71A1 SLC9A1 SLIT1 SMARCA2 SMC5 SMIM14 SMIM8 SMPDL3B SNAPC3 SNCAIP SNCB SNX14 SNX2 SNX24 SPACA1 SPATA6L SPMIP8 SRFBP1 SRRM1 SRSF10 SRSF12 STAG1 STMN1 STPG1 STX12 SYF2 SYNCRIP SYTL1 TAF12 TBC1D1 TBC1D9 TBX18 TENT5B TFAP2B THEMIS THEMIS2 THOC7 TLR10 TLR6 TLX1 TMC1 TMED9 TMEM156 TMEM222 TMEM50A TMPRSS11A TMPRSS11F TNFRSF11A TNN TRIM63 TRMT13 TRNAU1AP TRPM3 TSPAN17 TTC39B UBE2J1 UBTD1 UBXN11 UCP1 UGDH UIMC1 UNC5A USB1 VCAM1 VLDLR WASF2 WDR19 WNT8B XKR8 YTHDC1 ZDHHC16 ZDHHC18 ZDHHC21 ZFAND5 ZFYVE27 ZNF292 ZNF319 ZNF346 ZNF474 ZNF532 ZNF593 ZNF608 ZNF683
